Paper: PMC13403146
Source: Rummagene, which extracts columns of genes from supplementary tables. Genes are given as human symbols even where the study used another organism, and not in the table's order.

Column: v1.xml-Table_2-Gene
Genes (10): ADH1B, CADM2, CYP17A1, EIF3CL, FOXP1, GCKR, KLB, NCAM1, OCA2, TNRC6B
